Paper: PMC12746526
Gene lists read by software from the paper's tables and supplementary files (Rummagene). Names were converted to human gene symbols, whatever the organism studied; row order is not kept.

Column: CPT-119-241-s005.pdf-0-Gene
Genes (20): ABCB1, AMELX, CYP2B6, CYP2C19, CYP2C8, CYP2C9, CYP2D6, CYP3A4, CYP3A5, DPYD, F5, HLA-A, MTHFR, PPARA, SLC22A1, SLC22A2, SLCO1B1, TPMT, UGT1A1, VKORC1
